Paper: PMC12349879
Gene lists read by software from the paper's tables and supplementary files (Rummagene). Names were converted to human gene symbols, whatever the organism studied; row order is not kept.

Column: pcbi.1013349.s006.xlsx-BRCA-Unnamed_3
Genes (7): ARID1A, ARID1B, ATM, CASP8, CBFB, CDH1, GATA3

Column: pcbi.1013349.s006.xlsx-BRCA-Unnamed_4
Genes (7): ASXL1, BRCA1, CACNA1D, CDH1, KMT2C, MAP3K1, SEPTIN9

Column: pcbi.1013349.s006.xlsx-BRCA-Unnamed_5
Genes (8): BAP1, BRCA2, CBFB, CDKN1B, GATA3, H3-3A, KMT2C, MAP2K4

Column: pcbi.1013349.s006.xlsx-BRCA-Unnamed_6
Genes (7): CARS1, CASP8, CDH1, CDKN1B, ERBB2, MAP2K4, MAP3K1

Column: pcbi.1013349.s006.xlsx-BRCA-Unnamed_7
Genes (8): CBFB, CDH1, CDKN1A, CDKN1B, ERBB3, GTF2I, MAP3K1, NCOR1

Column: pcbi.1013349.s006.xlsx-BRCA-Unnamed_8
Genes (8): CDH1, CDKN2A, ERBB4, FOXA1, GNAI2, NCOR1, PIK3CA, TAF15

Column: pcbi.1013349.s006.xlsx-BRCA-Unnamed_9
Genes (9): CDKN1B, CUX1, GATA3, H4C9, KMT2C, MYCN, PIK3CA, PTEN, TENT5C

Column: pcbi.1013349.s006.xlsx-BRCA-Unnamed_10
Genes (9): CREBBP, DDX3X, H4C9, KMT2C, MAP2K4, PTEN, RECQL4, SF3B1, TENT5C

Column: pcbi.1013349.s006.xlsx-BRCA-Unnamed_11
Genes (7): CTCF, ERBB2, MAP2K4, MAP3K1, SEPTIN9, SF3B1, TP53

Column: pcbi.1013349.s006.xlsx-BRCA-Unnamed_12
Genes (6): ERBB2, ERBB3, MAP3K1, NCOR1, SIX1, TP53

Column: pcbi.1013349.s006.xlsx-BRCA-Unnamed_13
Genes (5): CDK4, ERBB3, FOXA1, NCOR1, PIK3CA

Column: pcbi.1013349.s006.xlsx-BRCA-Unnamed_14
Genes (5): FAT3, GATA3, IDH2, NF1, PTEN

Column: pcbi.1013349.s006.xlsx-BRCA-Unnamed_15
Genes (5): FBXW7, KMT2C, PIK3CA, SF3B1, USP44

Column: pcbi.1013349.s006.xlsx-BRCA-Unnamed_16
Genes (5): CYSLTR2, FGFR2, MAP2K4, PIK3R1, SMARCD1

Column: pcbi.1013349.s006.xlsx-BRCA-Unnamed_17
Genes (5): FOXA1, MAP3K1, PREX2, SLC45A3, TP53

Column: pcbi.1013349.s006.xlsx-LIHC-Unnamed_3
Genes (6): ARID1A, ARID1B, ARID2, BAP1, CEBPA, CTNNB1

Column: pcbi.1013349.s006.xlsx-LIHC-Unnamed_4
Genes (6): ARID1B, ARID2, AXIN1, BAP1, CDKN1A, CYLD

Column: pcbi.1013349.s006.xlsx-LIHC-Unnamed_5
Genes (8): ARID2, ATM, BIRC6, CDKN1A, CDKN2A, H3C2, IRAK1, KLF5

Column: pcbi.1013349.s006.xlsx-LIHC-Unnamed_6
Genes (8): ATM, AXIN1, CDKN2A, CTNNB1, H3C2, PCBP1, PTPN6, RPS3A

Column: pcbi.1013349.s006.xlsx-LIHC-Unnamed_7
Genes (8): AXIN1, BAP1, CTNNB1, KLF5, MYCN, NFE2L2, RPS3A, SOCS1

Column: pcbi.1013349.s006.xlsx-LIHC-Unnamed_8
Genes (8): BAP1, BCL10, BRD7, CDKN1A, DNMT3A, PCBP1, PIK3CA, SOX21

Column: pcbi.1013349.s006.xlsx-LIHC-Unnamed_9
Genes (8): CACNA1D, CAMTA1, CARS1, CDKN2A, FAT4, RPS6KA3, SMARCD1, TAF15

Column: pcbi.1013349.s006.xlsx-LIHC-Unnamed_10
Genes (9): CDH11, CDKN1A, CTNNB1, FOXL2, H3-3A, IL7R, TAF15, TP53, ZXDB

Column: pcbi.1013349.s006.xlsx-LIHC-Unnamed_11
Genes (7): CDKN1A, CDKN2A, DCAF12L2, KMT2D, MTOR, TSC1, TSC2

Column: pcbi.1013349.s006.xlsx-LIHC-Unnamed_12
Genes (5): CDKN2A, CLTC, H3C2, NBEA, NF1

Column: pcbi.1013349.s007.xlsx-AML-Unnamed_2
Genes (7): ASXL1, CR1, DNMT3A, ELF4, FLT3, JAK2, NPM1

Column: pcbi.1013349.s007.xlsx-AML-Unnamed_3
Genes (7): CTCF, DNMT3A, ELF4, FAT4, KIT, NPM1, RUNX1

Column: pcbi.1013349.s007.xlsx-AML-Unnamed_4
Genes (6): ARHGAP35, DNMT3A, ELF4, FAT4, KIT, KRAS

Column: pcbi.1013349.s007.xlsx-AML-Unnamed_5
Genes (7): CBFB, EZH2, FAT4, FLT3, KIT, KRAS, PTPN11

Column: pcbi.1013349.s007.xlsx-AML-Unnamed_6
Genes (8): FGD5, FLT3, GATA2, JAK3, KRAS, LRP1B, RUNX1, SRSF2

Column: pcbi.1013349.s007.xlsx-AML-Unnamed_7
Genes (7): EHD2, FLT3, GATA2, H3-3A, IDH1, LRP1B, LY75-CD302

Column: pcbi.1013349.s007.xlsx-AML-Unnamed_8
Genes (9): ARHGAP35, ASXL1, GATA2, IDH1, IDH2, LY75-CD302, MED12, MTOR, TET1

Column: pcbi.1013349.s007.xlsx-AML-Unnamed_9
Genes (9): ARHGAP35, BCORL1, HLA-A, IDH2, KIT, MTOR, MYC, NPM1, SMC1A

Column: pcbi.1013349.s007.xlsx-AML-Unnamed_10
Genes (9): ETV6, IDH1, KIT, KRAS, MYC, MYH11, QKI, TET2, WT1

Column: pcbi.1013349.s007.xlsx-AML-Unnamed_11
Genes (6): IDH2, KRAS, LRP1B, MYH11, NF1, NPM1

Column: pcbi.1013349.s007.xlsx-AML-Unnamed_12
Genes (6): ARHGAP35, LRP1B, LY75-CD302, MAML2, NF1, NKTR

Column: pcbi.1013349.s007.xlsx-AML-Unnamed_13
Genes (6): LY75-CD302, MTOR, NKTR, NPM1, NRAS, WT1

Column: pcbi.1013349.s007.xlsx-AML-Unnamed_14
Genes (6): MTOR, MYC, NPM1, NRAS, PTPN11, RAD21

Column: pcbi.1013349.s007.xlsx-AML-Unnamed_15
Genes (6): MYC, MYH11, PTPN11, RUNX1, SIRPA, SUZ12

Column: pcbi.1013349.s007.xlsx-AML-Unnamed_16
Genes (6): BRCA2, MYH11, NF1, RUNX1, SF3B1, TET2

Column: pcbi.1013349.s007.xlsx-AML-Unnamed_17
Genes (5): NF1, NKTR, SF3B1, TNC, USP6

Column: pcbi.1013349.s007.xlsx-BLCA-Unnamed_1
Genes (5): ARHGAP5, ARID1A, ARID1B, CDKN1A, HLA-A

Column: pcbi.1013349.s007.xlsx-BLCA-Unnamed_2
Genes (6): ARAF, ARID1A, ARID1B, ARID2, BRAF, KMT2D

Column: pcbi.1013349.s007.xlsx-BLCA-Unnamed_3
Genes (6): ARID2, ASXL2, ATM, BCL6, CHD4, PABPC1

Column: pcbi.1013349.s007.xlsx-BLCA-Unnamed_4
Genes (6): ASXL2, BIRC6, BRAF, ESRRA, FANCF, IRS4

Column: pcbi.1013349.s007.xlsx-BLCA-Unnamed_5
Genes (6): ATM, BRCA2, CDH1, FGFR1, HLA-B, TRIM49C

Column: pcbi.1013349.s007.xlsx-BLCA-Unnamed_6
Genes (6): BIRC6, CDKN1A, CHD4, FLT4, HOXC13, NTRK1

Column: pcbi.1013349.s007.xlsx-BLCA-Unnamed_7
Genes (6): BRCA2, CDKN2A, CREBBP, HLA-A, P2RY8, ZNF93

Column: pcbi.1013349.s007.xlsx-BLCA-Unnamed_8
Genes (6): CDH1, ELF3, EP300, HSPG2, PTMA, SMARCD1

Column: pcbi.1013349.s007.xlsx-BLCA-Unnamed_9
Genes (6): CDKN1A, ERBB2, ERBB3, IRAK1, NCOR1, RBFOX2

Column: pcbi.1013349.s007.xlsx-BLCA-Unnamed_10
Genes (6): CBL, CDKN2A, ERCC2, FBXW7, NF1, RGL3

Column: pcbi.1013349.s007.xlsx-BLCA-Unnamed_11
Genes (5): CREBBP, FANCF, GNA13, KDM6A, NOTCH2

Column: pcbi.1013349.s007.xlsx-BLCA-Unnamed_12
Genes (5): ELF3, FAT1, GRIN2A, PPT2, RB1

Column: pcbi.1013349.s007.xlsx-BRCA-Unnamed_2
Genes (5): AKT1, ARID1A, BRCA1, H3C2, PIK3R1

Column: pcbi.1013349.s007.xlsx-BRCA-Unnamed_3
Genes (6): ARID1A, ARID1B, ATM, BRCA2, CDH1, RB1

Column: pcbi.1013349.s007.xlsx-BRCA-Unnamed_4
Genes (7): AKT1, ASXL1, BRCA1, CACNA1D, CBFB, CREBBP, PIK3R1

Column: pcbi.1013349.s007.xlsx-BRCA-Unnamed_5
Genes (7): BAP1, BRCA2, CBFB, CDKN1B, CTCF, KMT2D, MAP3K1

Column: pcbi.1013349.s007.xlsx-BRCA-Unnamed_6
Genes (6): CASP8, CDH1, CREBBP, FAT3, JAK3, MAP3K1

Column: pcbi.1013349.s007.xlsx-BRCA-Unnamed_7
Genes (6): CBFB, CDH1, CDKN1B, CTCF, FBXW7, NCOR1

Column: pcbi.1013349.s007.xlsx-BRCA-Unnamed_8
Genes (7): ATM, CDH1, CDKN2A, ERBB2, ERBB4, FGFR2, PRDM1

Column: pcbi.1013349.s007.xlsx-BRCA-Unnamed_9
Genes (7): CDKN1B, CUX1, ERBB3, H3C2, KMT2C, KMT2D, MLLT3

Column: pcbi.1013349.s007.xlsx-BRCA-Unnamed_10
Genes (5): CREBBP, DDX3X, FAT3, HRAS, MAP2K4

Column: pcbi.1013349.s007.xlsx-BRCA-Unnamed_11
Genes (6): AFF3, CTCF, ERBB2, FBXW7, KRAS, MAP3K1

Column: pcbi.1013349.s007.xlsx-BRCA-Unnamed_12
Genes (6): CTCF, ERBB2, ERBB3, FGFR2, NCOR1, NCOR2

Column: pcbi.1013349.s007.xlsx-BRCA-Unnamed_15
Genes (5): FBXW7, H3C2, KMT2C, SF3B1, SMAD4

Column: pcbi.1013349.s007.xlsx-BRCA-Unnamed_16
Genes (5): FGFR2, HRAS, MAP2K4, SMARCD1, ZXDB

Column: pcbi.1013349.s007.xlsx-ESCA-Unnamed_1
Genes (8): ABCB1, ARID1A, ASXL1, BAP1, FN1, GNAS, KDM6A, TP53

Column: pcbi.1013349.s007.xlsx-ESCA-Unnamed_2
Genes (11): ABI1, ALK, ASXL1, ATM, CDKN2A, CREBBP, EIF3E, FHIT, NFE2L2, NOTCH1, ZBTB20

Column: pcbi.1013349.s007.xlsx-ESCA-Unnamed_3
Genes (11): APC, ATM, BIRC6, CREBBP, EIF3E, EP300, FAT1, FHIT, PDE4DIP, RBFOX1, SMAD4

Column: pcbi.1013349.s007.xlsx-ESCA-Unnamed_4
Genes (12): ARID1A, BIRC6, CDH11, EP300, ERBB2, ESR1, H3C2, KLHL6, LPP, PTPRB, RBFOX1, ZBTB20

Column: pcbi.1013349.s007.xlsx-ESCA-Unnamed_5
Genes (12): ARID2, BMPR1A, CDH11, EBF1, EML4, ERBB2, FAT1, FHIT, KMT2C, NTRK3, SP140, ZNF521

Column: pcbi.1013349.s007.xlsx-ESCA-Unnamed_6
Genes (13): AFF3, CDKN2A, DCAF12L2, EML4, EP300, EPHA3, FAT1, H3C2, LPP, MSN, NEFH, RUNX1, SFMBT2

Column: pcbi.1013349.s007.xlsx-ESCA-Unnamed_7
Genes (13): AFF3, ALK, APC, EML4, EPHA3, FAT3, FBXW7, GNAS, KDM6A, NCOR2, NFKBIE, NTRK3, SOHLH2

Column: pcbi.1013349.s007.xlsx-ESCA-Unnamed_8
Genes (13): ALK, EBF1, EP300, ERBB2, FAT3, FAT4, H3C2, HLA-B, KMT2C, MAP3K1, NOTCH2, RUNX1, STAT6

Column: pcbi.1013349.s007.xlsx-ESCA-Unnamed_9
Genes (12): CCND2, EBF1, EPHA3, ESR1, FBXW7, GNAS, KDM6A, KMT2A, KMT2D, PBRM1, RUNX1, SOHLH2

Column: pcbi.1013349.s007.xlsx-ESCA-Unnamed_10
Genes (11): ERBB2, HLA-B, HOXD13, HTRA2, KMT2C, MSN, NFE2L2, RNF213, SET, SFMBT2, TP53

Column: pcbi.1013349.s007.xlsx-ESCA-Unnamed_11
Genes (10): FAT3, KDM6A, KMT2A, KMT2D, KRAS, NCOR2, NRG1, NSD1, SETD1B, ZNF521

Column: pcbi.1013349.s007.xlsx-ESCA-Unnamed_12
Genes (10): FANCD2, FBXW7, KMT2A, LRP1B, MSN, NFE2L2, NOTCH1, PIK3R1, PTCH1, WT1

Column: pcbi.1013349.s007.xlsx-ESCA-Unnamed_13
Genes (9): FAT1, GNAS, KMT2D, NBEA, NCOR2, NOTCH2, NSD1, PTPRD, SRGAP3

Column: pcbi.1013349.s007.xlsx-ESCA-Unnamed_14
Genes (9): ARID1A, HLA-B, MYH11, NFE2L2, NOTCH1, PBRM1, PIK3CA, PREX2, TGFBR2

Column: pcbi.1013349.s007.xlsx-ESCA-Unnamed_15
Genes (8): HERC2, KDM6A, NOTCH1, NOTCH2, PREX2, PTCH1, PTEN, TRRAP

Column: pcbi.1013349.s007.xlsx-ESCA-Unnamed_16
Genes (7): KMT2A, NSD1, PBRM1, PTPRD, PTPRT, RNF213, ZNF814

Column: pcbi.1013349.s007.xlsx-ESCA-Unnamed_17
Genes (6): KMT2D, PIK3CA, PTCH1, RB1, SETD1B, SMAD4

Column: pcbi.1013349.s007.xlsx-ESCA-Unnamed_18
Genes (5): NFE2L2, PTEN, RNF43, SMARCA4, WT1

Column: pcbi.1013349.s007.xlsx-ESCA-Unnamed_19
Genes (5): NOTCH1, PTPRD, RB1, SMAD4, TGFBR2

Column: pcbi.1013349.s007.xlsx-ESCA-Unnamed_20
Genes (5): NSD1, RNF213, SMARCA4, TGFBR2, TRRAP

Column: pcbi.1013349.s007.xlsx-LIHC-Unnamed_1
Genes (10): ACVR2A, ALB, AR, ARID1B, BAP1, BIRC6, BRD4, BRD7, CDKN1A, NRAS

Column: pcbi.1013349.s007.xlsx-LIHC-Unnamed_2
Genes (15): ALB, APC, ARID1A, ARID1B, ARID2, ATM, AXIN1, BIRC6, CACNA1D, CCDC6, CDH11, COL1A1, CTNNB1, DCAF12L2, DNMT3A

Column: pcbi.1013349.s007.xlsx-LIHC-Unnamed_3
Genes (16): ARID1A, ARID1B, ARID2, BAP1, BIRC6, CDH11, CPEB3, CTNNB1, DHX9, DNAJB1, EBF1, FAT4, HLA-A, HOXD13, NEFH, TOP2A

Column: pcbi.1013349.s007.xlsx-LIHC-Unnamed_4
Genes (17): ARID1B, ARID2, ATM, AXIN1, BRD4, BRD7, CR1, DHX9, DNMT3A, FOXA2, GMPS, IL7R, KLHL36, LRP1B, NEFH, RECQL4, RGL3

Column: pcbi.1013349.s007.xlsx-LIHC-Unnamed_5
Genes (18): ARID2, ATM, BAP1, BIRC6, CACNA1D, CCDC6, CDKN1A, FAT4, FGD5, GMPS, GNAS, HOXD13, KLF4, MTOR, NBEA, NEFH, PRR14, RELA

Column: pcbi.1013349.s007.xlsx-LIHC-Unnamed_6
Genes (17): ATM, AXIN1, BRD7, CCND2, CDH11, CDKN2A, GNAS, IDH1, IL6ST, IL7R, LTB, NF1, NPRL2, PPM1D, PTPRT, SH2B3, TFG

Column: pcbi.1013349.s007.xlsx-LIHC-Unnamed_7
Genes (17): AXIN1, BAP1, CDH11, CDKN1A, CTNNB1, CXCR4, DNAJB1, FGD5, IDH1, JAK1, KEAP1, MTOR, NEFH, NFKB2, RASA1, SF3B1, TET1

Column: pcbi.1013349.s007.xlsx-LIHC-Unnamed_8
Genes (18): BAP1, BRD7, CDKN1A, DCAF12L2, DHX9, DNMT3A, IRS4, KEAP1, KRAS, MLLT3, NF1, NPRL2, PCBP1, RBM38, RUNX1, SH2B3, TSC1, TSC2

Column: pcbi.1013349.s007.xlsx-LIHC-Unnamed_9
Genes (16): CACNA1D, CAMTA1, DHX9, FAT4, GMPS, KDR, KRAS, LTB, MLLT1, NF2, NFE2L2, PPM1D, RBM38, SOX17, TET2, ZXDB

Column: pcbi.1013349.s007.xlsx-LIHC-Unnamed_10
Genes (16): CDH11, CDKN1A, DCAF12L2, GMPS, GNAS, IL7R, NF2, NRAS, PIK3CA, RGS7, SOX17, TFG, TOP2A, TP53, TRIM49C, UBE2A

Column: pcbi.1013349.s007.xlsx-LIHC-Unnamed_11
Genes (14): CDKN1A, CDKN2A, COL1A1, DNAJB1, FLCN, GNAS, HLA-A, HNF1A, MTOR, NRAS, RPS6KA3, SMARCA4, TP53, TRIM49C

Column: pcbi.1013349.s007.xlsx-LIHC-Unnamed_12
Genes (11): ARID1A, CDKN2A, CLTC, FLCN, HLA-A, HNF1A, IDH1, NF1, PRR14, RB1, TET1

Column: pcbi.1013349.s007.xlsx-LIHC-Unnamed_13
Genes (8): CTNNB1, IDH1, KEAP1, NFE2L2, PRR14, SMARCA4, SMARCB1, TSC1

Column: pcbi.1013349.s007.xlsx-LIHC-Unnamed_14
Genes (9): DHX9, FLT4, FOXD4L1, KEAP1, KEL, KMT2D, PIK3CA, RGL3, TSC2

Column: pcbi.1013349.s007.xlsx-LIHC-Unnamed_15
Genes (7): BTG1, CDKN1B, GMPS, HNF1A, KMT2D, KRAS, RPS6KA3

Column: pcbi.1013349.s007.xlsx-LIHC-Unnamed_16
Genes (7): DCSTAMP, GNAS, KMT2D, KRAS, NBEA, PRF1, TET1

Column: pcbi.1013349.s007.xlsx-LIHC-Unnamed_17
Genes (6): CDKN1A, HNF1A, MEN1, NBEA, NF2, TP53

Column: pcbi.1013349.s007.xlsx-LIHC-Unnamed_18
Genes (6): DCAF12L2, IDH1, NBEA, NF2, NRAS, TSC1

Column: pcbi.1013349.s007.xlsx-LIHC-Unnamed_19
Genes (5): KEAP1, NFE2L2, PRF1, RB1, TSC2

Column: pcbi.1013349.s007.xlsx-LIHC-Unnamed_20
Genes (5): KMT2D, NRAS, PIK3CA, SMARCA4, TAF1

Column: pcbi.1013349.s007.xlsx-LUSC-Unnamed_2
Genes (5): ARID1A, CDKN2A, ESR1, HLA-B, NFE2L2

Column: pcbi.1013349.s007.xlsx-LUSC-Unnamed_3
Genes (5): BRAF, ESR1, FAT3, PTEN, SEPTIN9

Column: pcbi.1013349.s007.xlsx-LUSC-Unnamed_4
Genes (5): BTK, CDH10, FAT3, NPEPPS, RRAGC

Column: pcbi.1013349.s007.xlsx-LUSC-Unnamed_5
Genes (5): CDKN2A, CUL3, KEAP1, NRK, SET

Column: pcbi.1013349.s007.xlsx-LUSC-Unnamed_6
Genes (6): CUL3, DROSHA, MAP2, NPEPPS, PABPC1, SETD1B

Column: pcbi.1013349.s007.xlsx-LUSC-Unnamed_7
Genes (6): DROSHA, EP300, MAP2K1, NRK, PDGFRA, SLC45A3

Column: pcbi.1013349.s007.xlsx-LUSC-Unnamed_8
Genes (6): EP300, FAT1, NBEA, PABPC1, RHPN2, SOCS1

Column: pcbi.1013349.s007.xlsx-LUSC-Unnamed_9
Genes (6): FAT1, FBXW7, PDGFRA, PREX2, RNF213, TFAP4

Column: pcbi.1013349.s007.xlsx-LUSC-Unnamed_10
Genes (6): FBXW7, FGFR2, PTPRC, RHPN2, SALL4, UBE2A

Column: pcbi.1013349.s007.xlsx-LUSC-Unnamed_11
Genes (6): CUX1, FGFR2, FGFR3, PDE4DIP, RNF213, STAG2

Column: pcbi.1013349.s007.xlsx-LUSC-Unnamed_12
Genes (6): FAM135B, FGFR3, FN1, SALL4, SUSD2, TENT5C

Column: pcbi.1013349.s007.xlsx-LUSC-Unnamed_13
Genes (6): FLT4, FN1, H3-3A, HLA-A, STAG2, USP6

Column: pcbi.1013349.s007.xlsx-LUSC-Unnamed_14
Genes (6): H4C9, HLA-A, HRAS, RBFOX2, SUSD2, USP8

Column: pcbi.1013349.s007.xlsx-LUSC-Unnamed_15
Genes (5): AFF1, HRAS, KDM6A, KLF4, TP53

Column: pcbi.1013349.s007.xlsx-PAAD-Unnamed_1
Genes (5): ACVR2A, ARID1A, BIRC3, FAM135B, KRAS

Column: pcbi.1013349.s007.xlsx-PAAD-Unnamed_2
Genes (5): ARID1A, ATM, BIRC3, CEBPA, IRS4

Column: pcbi.1013349.s007.xlsx-PAAD-Unnamed_3
Genes (5): ARID2, CDKN2A, CEBPA, KRAS, LATS1

Column: pcbi.1013349.s007.xlsx-PAAD-Unnamed_4
Genes (5): ATM, CARS1, FAM135B, PIK3CA, TENT5C

Column: pcbi.1013349.s007.xlsx-PAAD-Unnamed_5
Genes (6): BCORL1, CARS1, EIF1AX, FAT3, SPEN, TENT5C

Column: pcbi.1013349.s007.xlsx-PRAD-Unnamed_1
Genes (7): AKT1, APC, ASXL1, CCR7, EIF1AX, HRAS, TRIM24

Column: pcbi.1013349.s007.xlsx-PRAD-Unnamed_2
Genes (8): APC, ASXL1, AXIN2, BRAF, EIF1AX, LRP1B, TFAP4, TP53

Column: pcbi.1013349.s007.xlsx-PRAD-Unnamed_3
Genes (7): ATM, BIRC3, BTG1, CTNNB1, EPS15, NRAS, SMARCA1

Column: pcbi.1013349.s007.xlsx-PRAD-Unnamed_4
Genes (8): BRAF, BTG1, CCR7, CDK12, ERBB3, FAT3, PTMA, SPOP

Column: pcbi.1013349.s007.xlsx-PRAD-Unnamed_5
Genes (8): CCR7, CDK12, CDKN1B, FOXP1, HRAS, HSPG2, TFAP4, ZFP36L1

Column: pcbi.1013349.s007.xlsx-PRAD-Unnamed_6
Genes (8): CDKN1B, CIITA, CUL3, HRAS, IDH1, KAT6A, RSPH10B2, TAF15

Column: pcbi.1013349.s007.xlsx-PRAD-Unnamed_7
Genes (8): CTNNB1, EIF1AX, FOXD4L1, LTB, MAP2K7, MECOM, PTPRD, SDC4

Column: pcbi.1013349.s007.xlsx-PRAD-Unnamed_8
Genes (8): CUL3, EPS15, LDB1, MYH11, PTCH1, SIRPA, SOX17, TRIM24

Column: pcbi.1013349.s007.xlsx-PRAD-Unnamed_9
Genes (7): ERBB3, FAT3, MED12, NPRL2, RHOA, SDC4, TBX3

Column: pcbi.1013349.s007.xlsx-PRAD-Unnamed_10
Genes (6): AMER1, CSF3R, FOXA1, RNF43, SEPTIN9, SIRPA

Column: pcbi.1013349.s007.xlsx-PRAD-Unnamed_11
Genes (6): FOXP1, GNA11, HRAS, SETD2, SOX17, TBX3

Column: pcbi.1013349.s007.xlsx-PRAD-Unnamed_12
Genes (5): EHD2, EPHA3, IDH1, KAT6A, SMAD4

Column: pcbi.1013349.s007.xlsx-SKCM-Unnamed_1
Genes (5): ARID2, BRAF, BRD7, CDK12, NRAS

Column: pcbi.1013349.s007.xlsx-SKCM-Unnamed_2
Genes (7): BCL2L12, CDK12, CDKN2A, CTNNB1, ELL, KIT, MSI2

Column: pcbi.1013349.s007.xlsx-SKCM-Unnamed_3
Genes (8): BRAF, BRD7, CDKN2A, COL1A1, FLCN, HLA-A, KRAS, LPP

Column: pcbi.1013349.s007.xlsx-SKCM-Unnamed_4
Genes (8): BRD7, CDK4, COL1A1, CYP2C8, FAM174B, KMT2C, LRP1B, RUNX1

Column: pcbi.1013349.s007.xlsx-SKCM-Unnamed_5
Genes (9): BRAF, CDK4, CDKN2A, CNOT9, CYP2C8, DDX3X, FHIT, LRP1B, PIM1

Column: pcbi.1013349.s007.xlsx-SKCM-Unnamed_6
Genes (9): BRAF, CDKN2A, CNOT9, CRNKL1, DDX3X, ERCC3, FAM186A, PDCD1LG2, RNF43

Column: pcbi.1013349.s007.xlsx-SKCM-Unnamed_7
Genes (9): CNOT9, CRNKL1, ERCC3, FANCD2, HSP90AB1, KDM6A, P2RY8, POT1, RPL10

Column: pcbi.1013349.s007.xlsx-SKCM-Unnamed_8
Genes (9): CRNKL1, DDX3X, FAT3, HSP90AB1, MECOM, NFE2L2, PRKCB, SLC45A3, UBE2A

Column: pcbi.1013349.s007.xlsx-SKCM-Unnamed_9
Genes (8): DDX3X, EIF3E, FANCD2, GNA11, MECOM, NF1, RBFOX2, SMC1A

Column: pcbi.1013349.s007.xlsx-SKCM-Unnamed_10
Genes (8): DDB2, FANCD2, FAT3, GNAQ, HRAS, NF1, NRAS, NSD2

Column: pcbi.1013349.s007.xlsx-SKCM-Unnamed_11
Genes (7): ERG, FAT3, GNA11, IDH1, LY75-CD302, NRAS, POLQ

Column: pcbi.1013349.s007.xlsx-SKCM-Unnamed_12
Genes (6): GNA11, HRAS, KDM5A, POLQ, PPP6C, PTPN11

Column: pcbi.1013349.s007.xlsx-SKCM-Unnamed_13
Genes (6): HRAS, IDH1, KIT, NT5C3A, PPP6C, PTEN

Column: pcbi.1013349.s007.xlsx-SKCM-Unnamed_14
Genes (6): IDH1, KDM5A, KRAS, PTEN, RAP1GDS1, RB1

Column: pcbi.1013349.s007.xlsx-SKCM-Unnamed_15
Genes (5): KDM5A, KIT, MAP2K1, RB1, TP53

Column: pcbi.1013349.s007.xlsx-SKCM-Unnamed_16
Genes (5): KIT, KRAS, PBRM1, TP53, TRRAP
